Paper: PMC12120126
Gene lists read by software from the paper's tables and supplementary files (Rummagene). Names were converted to human gene symbols, whatever the organism studied; row order is not kept.

Column: 43856_2025_921_MOESM4_ESM.xlsx-Blad1-Gene
Genes (5): BRAF EGFR ERBB2 KRAS PIK3CA
